Paper: PMC11842757
Source: Rummagene, which extracts columns of genes from supplementary tables. Genes are given as human symbols even where the study used another organism, and not in the table's order.

Column: 41467_2025_56927_MOESM1_ESM.pdf-0-IRF1
Genes (9): CDC42, IRF3, IRF7, MYO10, MYO5A, NFKB1, RAC1, TNFAIP2, YWHAZ

Column: 41467_2025_56927_MOESM4_ESM.csv--GeneSymbol
Genes (2362): AAAS, AAGAB, AAK1, AAMP, AARS1, AARS2, AASDHPPT, AASS, AATF, ABCB10, ABCB6, ABCB7, ABCD1, ABCD3, ABCE1, ABCF1, ABCF2, ABCF3, ABCG2, ABHD11, ABHD12, ABHD6, ABI1, ACAA1, ACACA, ACAD9, ACADS, ACADSB, ACADVL, ACAT1, ACBD3, ACIN1, ACLY, ACO2, ACOT7, ACOT8, ACOX1, ACP1, ACSF2, ACSL3, ACSS2, ACTB, ACTC1, ACTN1, ACTN2, ACTN4, ACTR1A, ACTR1B, ACTR2, ACTR3, ADAM15, ADAM8, ADAR, ADD1, ADD3, ADGRG1, ADNP, ADPGK, ADSL, ADSS2, AFAP1, AFDN, AFF4, AGFG1, AGL, AGPAT1, AGPAT5, AGPS, AGRN, AHCY, AHCYL1, AHNAK, AHSA1, AIFM1, AIMP1, AIMP2, AIP, AK2, AK6, AKAP1, AKAP17A, AKAP8, AKR1A1, AKR7A2, ALDH18A1, ALDH1B1, ALDH3A2, ALDH4A1, ALDH6A1, ALDH7A1, ALDOA, ALDOC, ALG1, ALG2, ALG5, AMDHD2, ANKFY1, ANKHD1, ANKLE2, ANO6, ANXA1, ANXA2, ANXA3, ANXA5, ANXA6, ANXA8, AP1B1, AP1M1, AP1M2, AP2A1, AP2A2, AP2B1, AP2M1, AP2S1, AP3B1, AP3D1, AP3M1, AP3S1, APEX1, API5, APLP2, APMAP, APOL2, APOOL, APP, APTX, ARCN1, ARF1, ARF3, ARF4, ARF5, ARF6, ARFGAP1, ARFIP1, ARHGAP1, ARHGAP17, ARHGAP18, ARHGAP8, ARHGDIA, ARHGEF7, ARID1A, ARID3A, ARL1, ARL6IP1, ARL6IP5, ARL8B, ARMC6, ARPC1B, ARPC2, ARPC3, ARPC4, ARSB, ASCC3, ASMTL, ASNS, ASPH, ASS1, ATAD1, ATAD3A, ATAD3B, ATG3, ATIC, ATL2, ATP13A1, ATP1A1, ATP1B3, ATP2A2, ATP2B4, ATP5F1A, ATP5F1B, ATP5F1C, ATP5IF1, ATP5ME, ATP5MF, ATP5MG, ATP5MJ, ATP5MK, ATP5PB, ATP5PO, ATP6AP1, ATP6AP2, ATP6V0D1, ATP6V1A, ATP6V1B1, ATP6V1B2, ATP6V1C1, ATP6V1D, ATP6V1F, ATP6V1G1, ATP6V1H, ATXN10, ATXN2L, AUP1, AURKA, AURKB, B2M, B4GALT1, B4GAT1, BABAM1, BABAM2, BAG3, BAG5, BAG6, BAIAP2L1, BASP1, BAZ1A, BAZ1B, BCAM, BCAP29, BCAP31, BCAS2, BCKDHA, BCKDHB, BCLAF1, BICD2, BLVRB, BMS1, BOLA2, BOP1, BPHL, BPNT2, BRCC3, BRD4, BROX, BSG, BTF3, BUB3, BUD31, BYSL, BZW1, BZW2, C1GALT1, C1QBP, CA2, CAB39, CACYBP, CAD, CALD1, CALM3, CALR, CALU, CAMK2D, CAMK2G, CAND1, CANX, CAP1, CAPN1, CAPN6, CAPNS1, CAPRIN1, CAPZA1, CAPZA2, CAPZB, CARHSP1, CARM1, CARS2, CAT, CBS, CBX3, CCAR1, CCAR2, CCDC47, CCDC51, CCNB1, CCNK, CCNY, CCT2, CCT3, CCT4, CCT5, CCT6A, CCT7, CCT8, CD2AP, CD47, CD99, CDC20, CDC27, CDC42, CDC42SE1, CDC42SE2, CDC5L, CDC73, CDCA3, CDH1, CDK1, CDK11B, CDK17, CDK2, CDK4, CDK5RAP3, CDK6, CDK7, CDK9, CDS2, CEBPA, CEBPZ, CELF1, CEMIP2, CENPQ, CEPT1, CERCAM, CERS2, CERT1, CFL1, CHCHD3, CHCHD6, CHD4, CHERP, CHID1, CHORDC1, CHP1, CHST14, CIAO1, CIAO2B, CIAPIN1, CISD2, CKAP4, CKAP5, CKMT1A, CKS1B, CKS2, CLDN6, CLIC1, CLIC3, CLIC4, CLINT1, CLPB, CLPTM1, CLPTM1L, CLPX, CLTC, CLUH, CMC1, CMPK1, CMTR1, CNBP, CNDP2, CNN2, CNN3, CNNM4, CNOT2, CNOT3, CNOT9, CNPY2, COA4, COA7, COASY, COLGALT1, COMMD2, COMMD3, COPA, COPB1, COPB2, COPE, COPG1, COPG2, COPS2, COPS3, COPS4, COPS5, COPS6, COPS7B, COPZ1, COQ8A, CORO1B, CORO1C, CORO2A, CORO7, COTL1, COX15, COX20, COX4I1, COX5A, COX5B, COX6A1, COX6B1, COX6C, COX7A2, COX7A2L, COX7C, CPNE1, CPNE3, CPOX, CPSF1, CPSF2, CPSF3, CPSF4, CPSF6, CPSF7, CPT2, CPVL, CRAT, CRIP1, CRIP2, CRKL, CRLF3, CRTAP, CRTC3, CRYBG2, CRYZ, CS, CSDE1, CSE1L, CSNK1A1, CSNK2A1, CSNK2A2, CSNK2B, CSRP1, CSRP2, CSTB, CSTF1, CSTF2, CSTF2T, CSTF3, CTBP1, CTBP2, CTDNEP1, CTDSPL2, CTH, CTNNA1, CTNNA2, CTNNB1, CTNNBL1, CTNND1, CTPS1, CTR9, CTSA, CTSB, CTSC, CTSD, CTSL, CTSV, CTSZ, CTTN, CUL1, CUL2, CUL3, CUL4A, CWC22, CWF19L1, CYB5A, CYB5B, CYB5R1, CYB5R3, CYC1, CYCS, CYFIP1, CYP11A1, CYP19A1, CYP51A1, CYRIA, CYRIB, D2HGDH, DAD1, DAG1, DAP3, DARS1, DARS2, DAZAP1, DBT, DCAF13, DCP1A, DCPH1, DCPS, DCTN1, DCTN2, DCTPP1, DCXR, DDB1, DDOST, DDRGK1, DDX1, DDX17, DDX18, DDX19B, DDX20, DDX21, DDX23, DDX24, DDX39A, DDX39B, DDX3X, DDX3Y, DDX41, DDX42, DDX46, DDX47, DDX49, DDX5, DDX51, DDX52, DDX56, DDX6, DEK, DHCR24, DHCR7, DHDDS, DHODH, DHRS7, DHRS7B, DHTKD1, DHX15, DHX29, DHX30, DHX38, DHX9, DIABLO, DIAPH1, DIAPH3, DIMT1, DIS3, DLAT, DLD, DLG1, DLGAP5, DMAC2, DNAJA1, DNAJA2, DNAJA3, DNAJB11, DNAJB12, DNAJB14, DNAJC10, DNAJC11, DNAJC19, DNAJC3, DNAJC5, DNAJC7, DNASE2, DNM1L, DNM2, DNMT1, DNMT3A, DNMT3B, DNMT3L, DNTTIP1, DPF2, DPF3, DPM1, DPY30, DRAP1, DRG1, DRG2, DSG2, DSN1, DSP, DSTN, DTYMK, DUT, DYNC1H1, DYNC1I2, DYNC1LI1, DYNC1LI2, DYNLL1, DYNLL2, DYNLRB1, DYNLT1, EARS2, EBP, ECH1, ECI1, ECPAS, EDC3, EDC4, EDF1, EEF1A1, EEF1B2, EEF1D, EEF1E1, EEF1G, EEF2, EEFSEC, EFTUD2, EGFR, EHD1, EIF1, EIF2A, EIF2AK2, EIF2B1, EIF2B2, EIF2B3, EIF2B4, EIF2S1, EIF2S2, EIF2S3, EIF3A, EIF3B, EIF3C, EIF3D, EIF3E, EIF3F, EIF3G, EIF3H, EIF3I, EIF3L, EIF3M, EIF4A1, EIF4A3, EIF4E, EIF4E2, EIF4G1, EIF4G2, EIF5, EIF5A, EIF5B, ELAC2, ELAVL1, ELOA, ELOC, ELOVL1, ELP1, EMC1, EMC2, EMC3, EMC7, EMC8, EMD, EML4, ENAH, ENG, ENO1, ENOPH1, ENY2, EPCAM, EPHB4, EPPK1, EPRS1, EPS8L2, ERAL1, ERAP1, ERGIC1, ERGIC2, ERGIC3, ERH, ERLIN1, ERLIN2, ERMP1, ERO1A, ERP44, ERVH48-1, ESRP1, ESRP2, ESYT1, ESYT2, ETF1, ETFA, EXD2, EXOC1, EXOC7, EXOSC10, EZR, F11R, FADS1, FADS2, FADS3, FAF2, FAHD2A, FAM120A, FAM162A, FAM3C, FAM50A, FAR1, FARS2, FARSA, FARSB, FASN, FASTKD2, FASTKD4, FBL, FBLN1, FBXO22, FDFT1, FDPS, FDXR, FECH, FEN1, FERMT2, FH, FHL2, FHOD1, FIP1L1, FKBP8, FLII, FLNA, FLNB, FLOT1, FMC1, FMNL2, FMR1, FNBP1L, FOLR1, FOXRED1, FPGS, FSCN1, FTSJ3, FUBP1, FUBP3, FUS, FUT8, FXR1, G3BP1, G3BP2, G6PD, GAA, GAB2, GABARAP, GABARAPL2, GAK, GALE, GALK1, GALNS, GALNT2, GALNT6, GALNT7, GAN, GANAB, GAPDH, GAPVD1, GARS1, GART, GATA3, GATAD2A, GATAD2B, GATB, GATD1, GBA1, GBE1, GBF1, GCDH, GCLC, GCLM, GCN1, GDI2, GDPD3, GEMIN5, GET3, GET4, GFM1, GFPT1, GGA2, GIGYF2, GIPC1, GIT1, GIT2, GLB1, GLDC, GLG1, GLO1, GLRX3, GLS, GLUD1, GLYR1, GMEB2, GMPPA, GMPPB, GMPS, GNA13, GNAI1, GNAI2, GNAI3, GNAS, GNB1, GNB2, GNB4, GNE, GNG12, GNL1, GNL3, GNS, GOLGA2, GOLGA5, GOLPH3, GOPC, GORASP2, GOSR1, GOSR2, GPC4, GPI, GPS1, GPX8, GRB2, GREB1L, GRHL1, GRHPR, GRPEL1, GRPEL2, GRSF1, GSE1, GSK3B, GSPT1, GSTK1, GTF2A1, GTF2F2, GTF2I, GTF3C1, GTF3C2, GTF3C4, GTF3C5, GTPBP10, GTPBP3, GTPBP4, GTPBP6, GTSF1, GXYLT1, GYS1, H1-4, H2AC20, H2AC21, H2AC6, H2AX, H2AZ1, H2BC15, H2BC3, H3-3A, H3-7, H3C15, H4C1, HACD3, HACL2, HADH, HADHA, HADHB, HARS2, HAT1, HAX1, HBA1, HBS1L, HCCS, HCFC1, HDAC1, HDAC2, HDAC3, HDAC6, HDDC2, HDHD3, HDHD5, HDLBP, HEATR1, HELLS, HERPUD1, HIC2, HIGD2A, HINT1, HINT2, HK1, HK2, HLA-C, HLA-G, HM13, HMBS, HMG20A, HMGB1, HMGB2, HMGCS1, HMOX1, HMOX2, HNRNPA0, HNRNPA1, HNRNPA2B1, HNRNPA3, HNRNPAB, HNRNPC, HNRNPD, HNRNPF, HNRNPH1, HNRNPH2, HNRNPH3, HNRNPK, HNRNPL, HNRNPLL, HNRNPM, HNRNPR, HNRNPU, HNRNPUL1, HOMER1, HPDL, HPF1, HRAS, HSBP1, HSD17B10, HSD17B11, HSD17B12, HSD17B4, HSD17B7, HSDL2, HSP90AA1, HSP90AB1, HSP90B1, HSPA14, HSPA1B, HSPA5, HSPA8, HSPA9, HSPB8, HSPBP1, HSPD1, HSPH1, HTATIP2, HTRA2, HUWE1, HYOU1, IARS1, IARS2, IDH1, IDH2, IDH3B, IDH3G, IDI1, IFI30, IFIT5, IGBP1, IGF2BP1, IGF2BP2, IGF2BP3, IK, ILF2, ILF3, ILK, ILKAP, IMMT, IMP3, IMP4, IMPA2, IMPDH2, INF2, INIP, INTS9, IPO4, IPO5, IPO7, IPO9, IQGAP1, IRF2BPL, ISCU, ISG15, ISOC2, ISYNA1, ITGA5, ITGA6, ITGAV, ITGB1, ITGB4, ITPK1, IVNS1ABP, JAM3, JPT2, JUP, KANK4, KARS1, KAT7, KCMF1, KDM1A, KDM3B, KGD4, KHDRBS1, KHSRP, KIAA1217, KIAA2013, KIF11, KIF14, KIF20A, KIF22, KIF23, KIF2A, KIF2C, KIF5B, KIFC1, KIN, KLC1, KPNA2, KPNA3, KPNA4, KPNB1, KRAS, KRT1, KRT10, KRT18, KRT19, KRT23, KRT7, KRT8, KRT82, KSR1, KTN1, L2HGDH, LAGE3, LAMB1, LAMC1, LAMP1, LAMTOR1, LAMTOR4, LAMTOR5, LANCL2, LARP1, LARP4, LARS1, LARS2, LASP1, LBR, LCP1, LDAH, LDHA, LDHB, LETM1, LGMN, LIG1, LIG3, LIMA1, LIMS1, LIN28B, LIN7C, LMAN1, LMAN2, LMAN2L, LMF2, LMNA, LMNB1, LMNB2, LOC102724023, LONP1, LPCAT1, LRP1, LRPAP1, LRPPRC, LRRC1, LRRC40, LRRC59, LRRFIP1, LSG1, LSR, LSS, LUC7L, LUC7L2, LUC7L3, LYPLA2, M6PR, MACROH2A1, MAGT1, MAIP1, MALSU1, MAN1A2, MAN1B1, MAN2A1, MANF, MAP1S, MAP2K1, MAP2K2, MAP2K3, MAP2K4, MAP2K7, MAP4, MAP4K4, MAP7, MAPK1, MAPK14, MAPK3, MAPRE1, MARS1, MAT2A, MAT2B, MATR3, MAX, MAZ, MBNL3, MBOAT7, MCCC1, MCM2, MCM3, MCM4, MCM5, MCM6, MCM7, MCMBP, MCTS1, MCU, MDC1, MDH2, ME2, MEAF6, MEAK7, MECP2, MED15, MED18, MED20, MED4, MEMO1, METAP1, METTL1, METTL15, METTL17, MFAP1, MGAT1, MGMT, MGST3, MICALL1, MINPP1, MIPEP, MKI67, MLEC, MLST8, MMGT1, MMP14, MMS19, MNAT1, MOB1B, MOB4, MOGS, MORF4L1, MORF4L2, MPDU1, MPI, MPP1, MPP7, MPST, MPZL1, MRE11, MRGBP, MRI1, MRM3, MRPL10, MRPL13, MRPL14, MRPL16, MRPL17, MRPL18, MRPL19, MRPL21, MRPL23, MRPL24, MRPL27, MRPL28, MRPL3, MRPL37, MRPL38, MRPL39, MRPL4, MRPL41, MRPL43, MRPL45, MRPL46, MRPL47, MRPL48, MRPL49, MRPL53, MRPL58, MRPL9, MRPS10, MRPS11, MRPS14, MRPS17, MRPS18A, MRPS18B, MRPS2, MRPS21, MRPS22, MRPS23, MRPS24, MRPS26, MRPS27, MRPS28, MRPS30, MRPS31, MRPS33, MRPS34, MRPS35, MRPS6, MRPS7, MRPS9, MRTO4, MSH2, MSH6, MT-ATP8, MT-CO1, MT-CO2, MTA2, MTA3, MTAP, MTARC1, MTCH1, MTCH2, MTG1, MTHFD1, MTHFD1L, MTHFD2, MTIF2, MTIF3, MTMR1, MTPAP, MTREX, MTX1, MTX2, MXRA8, MYBBP1A, MYCBP, MYDGF, MYG1, MYH10, MYH9, MYL6, MYO18A, MYO1B, MYO1C, MYO1E, MYO9B, MYOF, NAA10, NAA15, NAA50, NACA, NADK2, NAE1, NAGK, NAMPT, NANS, NAP1L1, NAP1L4, NAPA, NARS1, NAT10, NATD1, NCAPD2, NCAPG, NCAPH, NCBP1, NCK2, NCKAP1, NCLN, NCOA5, NCOR2, NDC1, NDRG1, NDRG3, NDUFA10, NDUFA11, NDUFA12, NDUFA13, NDUFA3, NDUFA5, NDUFA6, NDUFA7, NDUFA8, NDUFA9, NDUFAF2, NDUFAF4, NDUFAF7, NDUFB1, NDUFB10, NDUFB3, NDUFB4, NDUFB5, NDUFB6, NDUFB8, NDUFB9, NDUFS1, NDUFS2, NDUFS3, NDUFS5, NDUFS6, NDUFS7, NDUFS8, NDUFV1, NDUFV2, NECTIN2, NEK6, NEK9, NELFA, NELFB, NELFCD, NET1, NFS1, NFYB, NGDN, NHERF1, NHLRC2, NIBAN2, NIP7, NIPBL, NIPSNAP1, NIPSNAP2, NKRF, NLN, NLRP2, NMD3, NME1, NME2, NMT1, NOA1, NOB1, NOC4L, NOL10, NOL11, NOL6, NOL9, NOLC1, NOMO3, NONO, NOP10, NOP14, NOP2, NOP56, NOP58, NOP9, NOSIP, NPEPPS, NPM1, NPM3, NPTN, NQO1, NR2F6, NRBP1, NSDHL, NSF, NSFL1C, NSUN2, NSUN5, NT5DC1, NUBP1, NUBP2, NUCB1, NUCB2, NUCLEOLIN, NUDC, NUDCD3, NUDT16, NUDT21, NUFIP2, NUMA1, NUMB, NUP107, NUP133, NUP153, NUP155, NUP160, NUP205, NUP210, NUP214, NUP35, NUP37, NUP43, NUP50, NUP54, NUP85, NUP88, NUP93, NUP98, NUS1, NUTF2, NXF1, OAT, OCIAD1, OGDH, OGFOD3, OGFR, OGT, OLA1, OPA1, OPA3, ORC4, OS9, OSBP, OSBPL11, OSBPL8, OSBPL9, OSGEP, OSGEPL1, OTUB1, OVCA2, OXA1L, OXSR1, P3H2, P4HA1, P4HA2, P4HB, PA2G4, PABPC1, PABPC4, PACSIN2, PACSIN3, PAF1, PAFAH1B1, PAFAH1B2, PAFAH1B3, PAICS, PAK2, PAK4, PAK6, PALLD, PALS1, PAM16, PAPOLA, PAPSS1, PARD3, PARD6B, PARK7, PARN, PARP1, PARVA, PBRM1, PBX2, PBXIP1, PC, PCBP1, PCBP2, PCID2, PCK2, PCMT1, PCNA, PCYOX1, PCYT1A, PDCD11, PDCD6IP, PDE12, PDF, PDHA1, PDHB, PDIA3, PDIA4, PDIA5, PDIA6, PDLIM1, PDLIM7, PDPK1, PDS5A, PDS5B, PDXDC1, PEG10, PEG3, PELO, PELP1, PEPD, PES1, PEX14, PEX16, PFAS, PFKL, PFKP, PFN1, PGAM1, PGAM5, PGD, PGK1, PGLS, PGM1, PGM3, PGRMC1, PGRMC2, PHB1, PHB2, PHF3, PHGDH, PHIP, PICALM, PIGK, PIGS, PIGT, PIGU, PIP4K2A, PIP4K2C, PIP5K1A, PISD, PITRM1, PKM, PKP2, PKP3, PLAA, PLD3, PLEC, PLEKHA6, PLEKHA7, PLEKHF1, PLIN3, PLK1, PLOD1, PLOD2, PLOD3, PLRG1, PLS3, PLXNB2, PMPCA, PMPCB, PNN, PNP, POFUT1, POGLUT3, POLA2, POLD1, POLD2, POLDIP2, POLDIP3, POLR1C, POLR1G, POLR2A, POLR2B, POLR2C, POLR2H, POLR2I, PON2, POR, PPA1, PPA2, PPAT, PPFIBP2, PPHLN1, PPIA, PPIB, PPID, PPIG, PPIH, PPIL1, PPIL2, PPIL4, PPIP5K2, PPM1A, PPM1B, PPM1F, PPM1G, PPME1, PPP1CA, PPP1CB, PPP1CC, PPP1R10, PPP1R12A, PPP1R13L, PPP2CB, PPP2R1A, PPP2R2A, PPP2R5C, PPP2R5D, PPP2R5E, PPP3CA, PPP4R3A, PPP6R3, PPT1, PPWD1, PQBP1, PRDX1, PRDX2, PRDX3, PRDX4, PRDX5, PRDX6, PREB, PRIM1, PRIM2, PRKAA1, PRKACA, PRKAG1, PRKAR2A, PRKCI, PRKCSH, PRKDC, PRKRA, PRMT1, PRMT3, PRMT5, PRORP, PRP4K, PRPF19, PRPF38A, PRPF4, PRPF40A, PRPF6, PRPF8, PRPS1, PRPSAP2, PRRC1, PRRC2C, PRSS8, PRXL2C, PSAP, PSEN1, PSIP1, PSMC1, PSMC2, PSMC3, PSMC4, PSMC5, PSMC6, PSMD1, PSMD10, PSMD11, PSMD12, PSMD13, PSMD14, PSMD2, PSMD3, PSMD4, PSMD5, PSMD6, PSMD7, PSMD9, PSME1, PSME2, PSME3, PSMF1, PSMG1, PSPC1, PTBP1, PTBP2, PTBP3, PTCD3, PTGES, PTGES2, PTGES3, PTK2, PTP4A1, PTPA, PTPN1, PTPN11, PTPN14, PTPRF, PTRH1, PTRH2, PTRHD1, PUF60, PUM1, PUM3, PURA, PUS1, PWP2, PXN, PYCR1, PYCR2, PYGL, QARS1, QKI, QPRT, QRICH1, QRSL1, QSOX2, RAB10, RAB11B, RAB11FIP1, RAB14, RAB17, RAB18, RAB1A, RAB1B, RAB20, RAB21, RAB2A, RAB31, RAB35, RAB3GAP1, RAB5B, RAB5C, RAB6A, RAB7A, RAB8A, RAB9A, RABL3, RAC1, RACGAP1, RACK1, RAD21, RAE1, RAI14, RALA, RALB, RALY, RAN, RANBP1, RANBP10, RANBP2, RANGAP1, RAP1B, RAP2C, RARS1, RARS2, RASA1, RASSF2, RAVER1, RBBP4, RBBP7, RBM10, RBM12, RBM12B, RBM14, RBM15, RBM19, RBM22, RBM25, RBM26, RBM27, RBM3, RBM39, RBM4, RBM47, RBM5, RBM7, RBX1, RCC1, RCC2, RCL1, RCN1, RCN2, RCOR1, RDH11, RDH13, RDH14, REEP5, RELL1, RER1, RFC2, RFC3, RFC5, RFK, RHOA, RHOC, RHOG, RHOT2, RIC8A, RIF1, RIGI, RIMOC1, RIOK1, RIOX2, RMDN3, RNASEH2B, RNASEH2C, RNASET2, RNF114, RNF138, RNF181, RNF2, RNF20, RNGTT, RNH1, RNPEP, RNPS1, RPA1, RPA2, RPA3, RPL10, RPL10A, RPL11, RPL12, RPL13, RPL14, RPL17, RPL22, RPL23, RPL23A, RPL24, RPL26, RPL27A, RPL28, RPL3, RPL30, RPL31, RPL32, RPL35, RPL37A, RPL38, RPL4, RPL5, RPL7, RPL7A, RPL7L1, RPL8, RPL9, RPLP0, RPLP1, RPLP2, RPN1, RPN2, RPRD1B, RPRD2, RPS10, RPS11, RPS12, RPS13, RPS14, RPS15, RPS15A, RPS16, RPS17, RPS18, RPS19, RPS2, RPS20, RPS21, RPS23, RPS24, RPS25, RPS27, RPS27A, RPS27L, RPS29, RPS3, RPS3A, RPS4X, RPS5, RPS6, RPS6KA4, RPS7, RPS9, RPSA, RPUSD2, RRAGA, RRAGD, RRAS2, RRBP1, RREB1, RRM1, RSL1D1, RSPRY1, RSRC2, RSU1, RTCA, RTCB, RTF2, RTKN, RTN2, RTN3, RTN4, RTN4IP1, RTRAF, RUVBL1, RUVBL2, RXRA, S100A10, S100A11, SACK1B, SACK1D, SACM1L, SAE1, SALL4, SAMHD1, SAMM50, SAP130, SAP18, SAR1A, SAR1B, SARS1, SARS2, SART1, SBNO1, SCAF4, SCAMP1, SCAMP2, SCARB2, SCD, SCFD1, SCO1, SCO2, SCRIB, SDF2, SDF2L1, SDF4, SDHA, SDHB, SEC11A, SEC13, SEC16A, SEC22B, SEC23A, SEC23B, SEC23IP, SEC24A, SEC24B, SEC24C, SEC31A, SEC61A1, SEC61B, SEC63, SEH1L, SEL1L, SELENOO, SELENOT, SEMA4C, SEPHS1, SEPTIN11, SEPTIN2, SEPTIN6, SEPTIN7, SEPTIN9, SERBP1, SERPINB1, SERPINB9, SERPINH1, SET, SF1, SF3A1, SF3A2, SF3A3, SF3B1, SF3B2, SF3B3, SF3B4, SF3B5, SF3B6, SFPQ, SFXN1, SGPP1, SH3BP1, SH3GL1, SH3PXD2B, SHMT1, SHMT2, SHPK, SHTN1, SIL1, SIN3A, SKP2, SLC12A4, SLC12A9, SLC16A1, SLC19A3, SLC25A1, SLC25A13, SLC25A24, SLC25A3, SLC25A4, SLC25A5, SLC25A6, SLC27A6, SLC29A1, SLC2A1, SLC2A3, SLC30A1, SLC30A7, SLC35E1, SLC38A9, SLC39A14, SLC39A7, SLC3A2, SLC4A2, SLC5A6, SLC75A1, SLC7A4, SLC7A5, SLC9A1, SLIRP, SLTM, SLU7, SMAD2, SMARCA2, SMARCA5, SMARCB1, SMARCC1, SMARCC2, SMARCD1, SMARCD2, SMARCE1, SMC1A, SMC2, SMC3, SMC4, SMCHD1, SMPD4, SMU1, SMYD2, SNAP23, SNAPIN, SND1, SNRNP200, SNRNP70, SNRPA, SNRPA1, SNRPB2, SNRPC, SNRPD1, SNRPD2, SNRPD3, SNRPE, SNRPF, SNRPN, SNTB2, SNU13, SNW1, SNX18, SNX2, SNX24, SNX27, SNX5, SNX6, SOAT1, SON, SORT1, SOWAHC, SP100, SP3, SP6, SPAG9, SPARC, SPART, SPCS2, SPCS3, SPG21, SPIN1, SPINT1, SPINT2, SPNS1, SPOUT1, SPRYD7, SPTAN1, SPTBN1, SPTLC1, SQLE, SQSTM1, SRC, SRM, SRP14, SRP54, SRP68, SRP9, SRPK1, SRPRA, SRPRB, SRRM1, SRRT, SRSF11, SRSF2, SRSF3, SRSF6, SRSF7, SRSF9, SS18, SSR1, SSR4, SSRP1, ST13, STAG2, STAM2, STAT1, STAT2, STAT3, STAU1, STIP1, STK24, STK26, STK38, STOML2, STRAP, STRN, STS, STT3A, STT3B, STUB1, STX12, STX18, STX3, STX4, STX5, STX7, STXBP1, STXBP2, STXBP3, SUB1, SUCLA2, SUCLG1, SUGP2, SUMF2, SUN1, SUN2, SUPT16H, SUPT5H, SUPT6H, SUPV3L1, SURF1, SURF4, SWAP70, SYMPK, SYNCRIP, SYNE2, SYNJ2BP, SYNPO, TAB1, TACO1, TACSTD2, TAF15, TAGLN2, TALDO1, TANC2, TAP1, TAPBP, TARDBP, TARS1, TBCE, TBL1XR1, TBL3, TCERG1, TCF20, TCOF1, TCP1, TEAD3, TECR, TENM3, TES, TEX10, TFAP2A, TFAP2C, TFB1M, TFRC, TGOLN2, THEM6, THOC2, THOC5, THOC6, THOC7, THRAP3, THUMPD3, TIAL1, TIGAR, TIMCC, TIMM10, TIMM44, TIMM50, TIMM9, TINAGL1, TIPRL, TJP1, TJP2, TJP3, TKT, TLE1, TLE3, TLE5, TLN1, TM9SF2, TM9SF3, TM9SF4, TMA16, TMCO1, TMED10, TMED2, TMED3, TMED4, TMED5, TMED7, TMED9, TMEM120A, TMEM126A, TMEM165, TMEM192, TMEM205, TMEM209, TMEM214, TMEM33, TMEM38B, TMEM43, TMOD3, TMPO, TMPPE, TMTC3, TMX1, TMX2, TNFAIP8, TNPO1, TNPO3, TNS3, TOM1, TOMM22, TOMM34, TOMM40, TOMM6, TOMM70, TOP1, TOP2A, TOP2B, TOR1AIP1, TOR1AIP2, TP53BP1, TPD52L2, TPM4, TPP1, TPP2, TPR, TPT1, TPX2, TRA2A, TRABD, TRAF2, TRAP1, TRIM27, TRIM28, TRIM33, TRIM71, TRIP10, TRIP12, TRIP13, TRIP6, TRMT10C, TRMT112, TRMT1L, TRMT5, TRNT1, TSFM, TSG101, TSLIG3A, TSLIG3B, TSR1, TST, TTC1, TTC9C, TTLL12, TUBA1B, TUBA1C, TUBB, TUBB1, TUBB2A, TUBB3, TUBB4A, TUBB4B, TUBB6, TUBG1, TUFM, TWF1, TWF2, TXLNA, TXNDC12, TXNDC5, TXNDC9, U2AF1, U2AF2, U2SURP, UBA1, UBA2, UBA3, UBA6, UBAC2, UBAP2, UBAP2L, UBE2D1, UBE2D3, UBE2E3, UBE2M, UBE2N, UBE2Q1, UBE2S, UBE2T, UBE2Z, UBL5, UBQLN1, UBR4, UBTF, UCHL3, UCHL5, UCK2, UFL1, UFM1, UGDH, UGGT1, UGP2, UMPS, UNC45A, UNG, UPF1, UPP1, UQCR10, UQCRB, UQCRC1, UQCRC2, UQCRFS1, UQCRH, UQCRQ, UROD, USP10, USP14, USP15, USP22, USP39, USP5, USP7, USP8, UTP15, UTP18, UTP4, UTP6, UXS1, VAMP2, VAMP8, VAPA, VAPB, VARS1, VASP, VAT1, VAV2, VCL, VCP, VDAC1, VDAC2, VDAC3, VGLL4, VLDLR, VMA22, VMP1, VPS26A, VPS28, VPS29, VPS35, VPS45, VPS4B, VRK1, VRK2, VTA1, VWA1, WAC, WARS1, WASF2, WASL, WBP11, WDFY1, WDHD1, WDR1, WDR12, WDR18, WDR20, WDR3, WDR33, WDR36, WDR4, WDR43, WDR45B, WDR70, WDR75, WDR77, WDR82, WEE1, WFS1, WIZ, WLS, XPNPEP1, XPO1, XPO5, XRCC5, XRCC6, XRN2, YAP1, YARS1, YARS2, YBX1, YES1, YKT6, YLPM1, YME1L1, YTHDF1, YTHDF2, YWHAE, YWHAG, YWHAQ, YY1, ZC3H11A, ZC3H13, ZC3H14, ZC3H15, ZC3HAV1, ZCCHC8, ZFPL1, ZMPSTE24, ZMYND8, ZNF207, ZNF281, ZNF326, ZNF331, ZNF346, ZNF638, ZNRD2, ZNRF1, ZPR1

Column: 41467_2025_56927_MOESM8_ESM.xlsx-Fig_5A-GeneSymbol
Genes (326): AARS1, AATF, ABCF1, ABCF3, ABI1, ACP1, ACSF2, ACTB, ACTC1, ACTR2, ACTR3, ADSL, AGL, AHNAK, AHSA1, AIMP1, AK2, AKR1A1, ALDH3A2, ALDH4A1, ALDH6A1, ALDH7A1, AP3B1, AP3D1, APEX1, ARHGDIA, ATIC, ATP5PO, ATP6AP1, ATP6AP2, ATP6V1H, BCKDHA, BLVRB, BOP1, CAD, CALR, CAMK2G, CAPZA1, CAPZA2, CAPZB, CARHSP1, CCT7, CDC42, CHORDC1, CKAP5, CLPTM1L, CLTC, CLUH, CNN2, CNPY2, COA4, COLGALT1, COPA, COPB1, COPG1, CORO1C, COX6B1, CPVL, CS, CSRP1, CSRP2, CTPS1, CTSL, CYB5A, DAP3, DCPS, DDX1, DDX21, DDX56, DHDDS, DNMT1, DNMT3L, DPM1, DSP, DYNC1H1, ECH1, EFTUD2, EIF1, EIF3A, EIF3C, EIF3H, EIF4A1, EIF4G1, EMC1, ENO1, EPRS1, ERO1A, ETFA, EXOSC10, FAM120A, FAM50A, FARSA, FASN, FDXR, FEN1, FH, FLII, FLNA, FLNB, FTSJ3, FUS, G3BP1, GCLC, GEMIN5, GLB1, GLUD1, GMPS, GNS, GRB2, GSE1, GSPT1, GTPBP4, GYS1, HADH, HADHA, HADHB, HDDC2, HDLBP, HNRNPA0, HNRNPA2B1, HNRNPAB, HNRNPF, HNRNPH2, HNRNPL, HNRNPM, HNRNPUL1, HPDL, HSP90AB1, HSPH1, IARS1, IDH1, IK, ILK, IMP3, INTS9, ITGA6, KIAA1217, KIF14, KIF2A, KIN, KRT18, KSR1, LAGE3, LAMC1, LARP1, LARS1, LCP1, LIG1, LIMA1, LRPPRC, MACROH2A1, MCM3, MCM4, MCMBP, MDH2, METAP1, MKI67, MMGT1, MPP7, MRPL13, MRPL17, MRPL18, MRPL19, MRPL28, MRPL37, MRPL38, MRPL39, MRPL43, MRPL45, MRPL46, MRPL48, MRPL49, MRPL58, MRPS17, MRPS18B, MRPS22, MRPS6, MRPS9, MSH2, MSH6, MT-CO2, MTA2, MTIF2, MYO1B, NAA10, NANS, NDUFA12, NDUFB9, NDUFS1, NDUFS2, NDUFS3, NDUFS6, NDUFS8, NDUFV1, NECTIN2, NME1, NOP2, NQO1, NUP133, NUP43, NUP88, NUTF2, OAT, OGDH, OLA1, OSBPL11, P4HA1, P4HA2, PA2G4, PABPC4, PAICS, PAK4, PCBP1, PCMT1, PDHA1, PDHB, PDIA3, PDLIM7, PEG10, PELO, PFAS, PFKL, PGK1, PGM1, PKP2, PLEC, PLEKHF1, PLIN3, PLOD3, PLRG1, PMPCA, PMPCB, POLD1, PPA2, PPFIBP2, PPIA, PPIB, PPIH, PPIL1, PPM1F, PRIM2, PRKDC, PRMT1, PRMT5, PRORP, PRPF4, PRPF6, PRPS1, PSMD10, PURA, PYCR1, PYGL, QSOX2, RAE1, RALB, RANBP10, RAP1B, RASSF2, RBM14, RCC1, REEP5, RNF181, RPA2, RPL14, RPL30, RPL7, RPS6KA4, RRM1, SARS1, SCAF4, SCAMP1, SEC11A, SEC16A, SEPTIN11, SF1, SF3A1, SH3GL1, SHPK, SKP2, SMAD2, SMARCA2, SMARCA5, SNRPA, SNRPC, SNRPE, SNRPN, SRM, SRP68, STX7, SUMF2, SUPT6H, TARS1, TCERG1, TIGAR, TJP1, TJP2, TLE3, TLE5, TMA16, TMEM43, TNS3, TOP2A, TRIM71, TUBA1B, TUBA1C, TUFM, UBA1, UBA2, UCHL3, UGP2, UMPS, UQCRC1, USP5, USP7, VAMP8, VAV2, VCP, VRK1, VRK2, VWA1, WLS, XPNPEP1, XPO5, ZC3H13, ZC3H14, ZMPSTE24

Column: 41467_2025_56927_MOESM8_ESM.xlsx-Fig_5B-GeneSymbol
Genes (178): AARS1, ACP1, ACSF2, ACTB, ACTC1, ACTR2, ACTR3, AGL, AIMP1, AK2, AKR1A1, ALDH3A2, ALDH4A1, ALDH6A1, ALDH7A1, APEX1, ARHGDIA, ATIC, ATP5PO, ATP6AP1, ATP6AP2, ATP6V1H, BCKDHA, BLVRB, BOP1, CALR, CAPZA1, CAPZA2, CAPZB, CDC42, CHORDC1, CLPTM1L, COLGALT1, CORO1C, CPVL, CS, CSRP2, CTSL, CYB5A, DAP3, DCPS, DDX56, DHDDS, DNMT3L, DPM1, ECH1, EFTUD2, EMC1, ENO1, ERO1A, ETFA, FDXR, FH, FTSJ3, G3BP1, GLB1, GLUD1, GNS, HADH, HADHA, HADHB, HNRNPA0, HNRNPA2B1, HNRNPAB, HNRNPL, HNRNPUL1, HPDL, IDH1, IMP3, ITGA6, LAMC1, LCP1, LIMA1, LRPPRC, MACROH2A1, MDH2, METAP1, MMGT1, MRPL13, MRPL17, MRPL18, MRPL19, MRPL28, MRPL37, MRPL38, MRPL39, MRPL43, MRPL45, MRPL46, MRPL48, MRPL49, MRPL58, MRPS17, MRPS18B, MRPS22, MRPS6, MRPS9, MT-CO2, NANS, NDUFA12, NDUFB9, NDUFS1, NDUFS2, NDUFS3, NDUFS6, NDUFS8, NDUFV1, NECTIN2, NOP2, NQO1, NUTF2, OAT, OGDH, OLA1, P4HA1, P4HA2, PA2G4, PAICS, PCMT1, PDHA1, PDHB, PDIA3, PFKL, PGK1, PGM1, PLOD3, PLRG1, PMPCA, PMPCB, PPA2, PPIA, PPIB, PPIH, PPIL1, PRMT1, PRMT5, PRPF4, PRPS1, PYCR1, PYGL, QSOX2, RALB, RAP1B, RCC1, REEP5, RPA2, RPL14, RPL30, RPL7, RRM1, SARS1, SCAF4, SCAMP1, SEC11A, SEPTIN11, SNRPA, SNRPC, SNRPE, SNRPN, SRM, STX7, SUMF2, TARS1, TIGAR, TMEM43, UBA1, UBA2, UGP2, UMPS, UQCRC1, USP5, VAMP8, VRK1, WLS, XPNPEP1, ZC3H13, ZC3H14, ZMPSTE24

Column: 41467_2025_56927_MOESM8_ESM.xlsx-Fig_5C-From
Genes (50): AGL, AK2, AKR1A1, ALDH3A2, ARHGDIA, CLPTM1L, CTSL, DAP3, DCPS, ETFA, FTSJ3, GLB1, HNRNPAB, LAMC1, LCP1, MDH2, MRPL13, MRPL17, MRPL18, MRPL19, MRPL28, MRPL37, MRPL38, MRPL43, MRPL45, MRPL46, MRPL48, MRPL58, MRPS17, MRPS18B, MRPS22, NANS, NDUFS3, NDUFS8, OGDH, OLA1, PA2G4, PPIH, PRPS1, QSOX2, RCC1, RPL14, SCAMP1, SNRPA, SRM, SUMF2, TARS1, TMEM43, UMPS, ZC3H13

Column: 41467_2025_56927_MOESM8_ESM.xlsx-Fig5D-GeneSymbol
Genes (35): CS, DAP3, MDH2, MRPL13, MRPL17, MRPL18, MRPL19, MRPL28, MRPL37, MRPL38, MRPL39, MRPL43, MRPL45, MRPL46, MRPL48, MRPL49, MRPL58, MRPS18B, MRPS22, MRPS6, MRPS9, MT-CO2, NDUFA12, NDUFB9, NDUFS1, NDUFS2, NDUFS3, NDUFS6, NDUFS8, NDUFV1, OGDH, PDHB, PMPCA, PMPCB, UQCRC1
